Paper: PMC13588807
Source: Rummagene, which extracts columns of genes from supplementary tables. Genes are given as human symbols even where the study used another organism, and not in the table's order.

Column: 41522_2026_1041_MOESM3_ESM.xlsx-Annotated_genes-Unnamed_2
Genes (102): AAAS, ACP1, ACTN2, ADAMTS3, ADAP1, ADGRV1, AFF3, AMDHD1, ANKLE2, APEH, ASB13, CBLN3, CD63, CES1, CFAP251, CFL2, CIZ1, CLDN1, COL24A1, COL25A1, CRB2, CRYGD, CTDSP2, CYP2U1, DEAF1, DENND3, DOK6, DRAM1, EBF3, ENO1, EPHX1, ERICH1, ETHE1, FBXW8, FRMD4A, GALM, GALNT8, GLI3, GNE, GOLGA3, GOLM1, GXYLT1, HCAR3, HRH1, JAKMIP3, KCNMB3, KCNN1, LDLRAD4, MACF1, MICAL1, MRGPRE, MYO7B, MYPOP, NDUFA3, NLN, NOL10, NRXN1, NT5DC2, NTM, NTN1, OBSCN, PHLDB3, PLEC, PLEKHM3, PSG4, PTPN7, PTPRD, RAB15, RAB1B, RABIF, RADIL, RBM20, RBSN, RERE, REX1BD, RPH3AL, RPL27A, RPS6KA2, SACK1B, SALL4, SDK1, SHANK2, SHISA7, SLC14A1, SLC15A4, SLC9A3, SPAG16, SPART, SPNS2, SPON1, STK38L, SYS1, TMEM245, TMEM51, TMEM72, TNFSF8, TRIM21, TRIM6, UNC5B, ZNF257, ZNF415, ZNF496
